Paper: PMC5583148
Source: Rummagene, which extracts columns of genes from supplementary tables. Genes are given as human symbols even where the study used another organism, and not in the table's order.

Column: Table_2.docx-0-Gene
Caption: Click here for additional data file
Genes (10): CD33, TLR2, TLR4, NLRP3, TREM2, MFGE8, CX3CR1, IL18, IL6, HMGB1
